Source: Rummagene, which extracts columns of genes from supplementary tables. Genes are given as human symbols even where the study used another organism, and not in the table's order.

Genes (5): ANGPT2, FGF2, ERBB3, HBEGF, HGF
Column: 2272156.f4.docx-0-Target_gene; 2272156.f5.xlsx-Sheet1-gene

Paper: PMC12618133
